Paper: PMC10869499
Gene lists read by software from the paper's tables and supplementary files (Rummagene). Names were converted to human gene symbols, whatever the organism studied; row order is not kept.

Column: fendo-14-1334893.nxml-Table_2-Genes
Genes (32): ARHGAP40, ARHGEF25, BPI, C20orf203, CA6, COTL1, CSMD1, HMCN2, IL11, LBP, LOC400499, MICAL2, NECTIN2, NFIB, NTN1, PCSK7, PHF21B, PITPNC1, PPP1R16B, RALGAPB, RERE, SCN8A, SEMA3D, SF3A1, SNAP25, SORCS2, SRD5A2, TASP1, TBC1D10A, TLN2, TMEM238, ZNF729

Column: Table_1.xlsx-S3-HDL-C-Unnamed_5
Genes (8): C20orf203, CA6, COTL1, CSMD1, LOC400499, SF3A1, SORCS2, TBC1D10A

Column: Table_1.xlsx-S4-LDL-C-Unnamed_5
Genes (13): ARHGAP40, BPI, HMCN2, IL11, LBP, NECTIN2, NTN1, PPP1R16B, RALGAPB, SCN8A, TLN2, TMEM238, ZNF729
